Paper: PMC12652936
Source: Rummagene, which extracts columns of genes from supplementary tables. Genes are given as human symbols even where the study used another organism, and not in the table's order.

Column: ijms-26-11175.nxml-Table_2-Gene
Genes (38): ACTA1, ANO5, ATP2A1, BGN, CACNA1S, CAV3, CLCN1, DES, DMD, DYSF, FBN2, FGF9, FMOD, FOXO3, GDF5, HSPG2, IGF1, ITGB2, LMNA, MSTN, MTM1, MYF5, MYF6, MYOD1, MYOG, NEB, PAX3, PAX7, PPARGC1A, RYR1, SCN4A, TGFBI, TGFBR3, TNF, TPM2, TPM3, TTN, VEGFA

Column: ijms-26-11175.nxml-Table_1-Gene
Genes (29): ACE, ACTN3, ADAMTS14, AGT, AMPD1, ARHGEF25, BDKRB2, CASP8, CCL2, CKM, COL1A1, COL22A1, COL5A1, DCN, ELN, ESR1, HGF, HIF1A, IGF2, IL1A, IL6, LIF, MMP1, MMP12, MMP3, NOS3, SOX15, TNC, VDR
